Paper: PMC2911800
Source: Rummagene, which extracts columns of genes from supplementary tables. Genes are given as human symbols even where the study used another organism, and not in the table's order.

Column: baq015.nxml--Gene_s
Caption: disease specific variations. An overview on such disease variation databases can be found in **Table 2**  Disease variation databases: a list of available disease variation databases including web linksADAAICDAAIRELYSTAP3B1CASP10FASBIRC4BLMBLNKBTKC1QAC1QBC1QCC1 SC2C3C5C6C7C8BC9CA2CASP8>13 500CD19CD247CD3DCD3 ECD3 GCD40CD40 LCD55CD59CD79 ACD79BCD8 ACEBPECFDCFHCFICFPCIITACLCN7CTSCCXCR4CYBACYBBDCLRE1 CDKC1DNMT3BELA2F12FANCA, FANCB, FANCC, FANCD2, FANCE, FANCF, FANCG, FANCLFASLGFCGR1 AFCGR3 AFOXN1FOXP3GFI1SERPING1HAX1ICOSIFNGR1IFNGR2IGHG2IGHMIGLL1IKBKGIL12BIL12RB1IL2RAIL2RGIL7 RLPIN2MEFVMVKNLRP3NLRP7NOD2PSTPIP1TNFRSF1 AIRAK4ITGB2JAK3LIG1LIG4LRRC8 AMAPBPIPMASP2MLPHMPOMRE11 AMYO5 ANCF1NCF2NFKBIANHEJ1NPNRASORAI1OSTM1PIK3R1PRF1PTPN11PTPRCRAB27 ARAC2RAG1RAG2RASA1RASGRP2RFX5RFXANKRFXAP>10 000SBDSSH2SH2D1 ASLC35C1SMARCAL1SP110SPINK5STAT1STAT3STAT5BSTX11TAP1TAP2TAPBPTAZTCIRG1TCN2>400TLR3TMC6TMC8TNFRSF13BTYK2ATPase, Cu++ transporting, beta polypetideCOL3A1ERCC8ERCC6DFNB1, GJB2DMDDPYDEMDFBN1FBN2LDLRLMNATGFBR1TGFBR2UNC13DUNC93B1UNGWASWASPZAP70
Genes (131): ADA AICDA AIRE AP3B1 BLM BLNK BTK C1QA C1QB C1QC C2 C3 C5 C6 C7 C8B C9 CA2 CASP10 CASP8 CD19 CD247 CD3D CD40 CD55 CD59 CD79B CEBPE CFD CFH CFI CFP CIITA CLCN7 COL3A1 CTSC CXCR4 CYBA CYBB DKC1 DMD DNMT3B DPYD ELANE EMD ERCC6 ERCC8 F12 FAS FASLG FBN1 FBN2 FOXN1 FOXP3 GFI1 HAX1 ICOS IFNGR1 IFNGR2 IGLL1 IKBKG IL12B IL12RB1 IL2RA IL2RG IRAK4 ITGB2 JAK3 LAMTOR2 LDLR LIG1 LIG4 LMNA LPIN2 LYST MASP2 MEFV MLPH MPO MVK NCF1 NCF2 NFKBIA NHEJ1 NLRP3 NLRP7 NOD2 NRAS ORAI1 OSTM1 PIK3R1 PRF1 PSTPIP1 PTPN11 PTPRC RAC2 RAG1 RAG2 RASA1 RASGRP2 RFX5 RFXANK RFXAP SBDS SERPING1 SLC35C1 SMARCAL1 SP110 SPINK5 STAT1 STAT3 STAT5B STX11 TAP1 TAP2 TAPBP TCIRG1 TCN2 TGFBR1 TGFBR2 TLR3 TMC6 TMC8 TNFRSF13B TYK2 UNC13D UNC93B1 UNG WAS XIAP ZAP70
